Paper: PMC11835997
Source: Rummagene, which extracts columns of genes from supplementary tables. Genes are given as human symbols even where the study used another organism, and not in the table's order.

Column: 11010_2024_5028_MOESM1_ESM.docx-0-Protein
Genes (22): CDK1, DDX21, DHFR, DUT, FABP4, FEN1, H1-10, H2AZ2, HMGB3, HPF1, MCM2, MCM3, MCM5, MCM6, MCM7, MYG1, NASP, PARP1, PIR, PSIP1, SMC4, VWF

Column: 11010_2024_5028_MOESM1_ESM.docx-0-Protein_2
Genes (18): ANXA4, ARRB1, ATP6V0A1, CD44, CMBL, DGKA, GDF15, HMOX1, NMT2, NPC1, NRCAM, PALM2AKAP2, PARP9, PIGK, PVR, SERPINE1, TIGAR, UCHL1
